Gene lists read by software from the paper's tables and supplementary files (Rummagene). Names were converted to human gene symbols, whatever the organism studied; row order is not kept.

Genes (27): PEBP4, PDE10A, DRC11, NAV1, RAB27B, CACNA1D, TNFRSF11A, NKD1, MAP3K1, MPDZ, SYT1, BORCS5, VDR, MOB3B, SND1, NPR3, EDARADD, HCN1, SLC24A4, FSHR, FOXN3, NDUFA2, AMHR2, ALKBH6, MKRN2OS, DIP2B, ST7
Column: fgene-15-1405456.nxml-TABLE_4-Candidate_Gene_s

Genes (58): ST7, RAB27B, TSEN2, PPP3CC, CCR6, SYT1, SYK, NAV1, HCN1, AMH, TRIM69, CACNA1D, FOXN3, CDCA2, MOB3B, OR56A5, DIAPH3, ASZ1, SND1, SLC39A14, GDA, FSHR, EDARADD, SREBF1, SLC24A4, PTPDC1, DRC11, MAP3K1, TMEM235, TRIB2, RNASET2, SSH3, SPATA31F1, NOVA2, MPDZ, ATG10, AMHR2, FAM186A, TNFRSF11A, NDUFA2, FLRT2, GPR31, PDE10A, VDR, FCHSD2, DIP2B, WNT2, GSTP1, FSHB, MTCH2, OR6J1, BORCS5, PEBP4, NPR3, NDUFS3, TMEM161B, NUP160, NKD1
Column: Table1.XLSX-Sheet1-Gene

Paper: PMC11208629
